Paper: PMC10163277
Source: Rummagene, which extracts columns of genes from supplementary tables. Genes are given as human symbols even where the study used another organism, and not in the table's order.

Column: BLOOD_BLD-2022-017010-mmc2.xlsx-Supplementary_Table_S2-Unnamed_5
Caption: Supplemental Table S2
Genes (44): TRAF2 DNMT3A NF1 ACTG1 BRAF ZNF292 TRAF3 KDM3B NBPF15 NRAS SF3B1 CREBBP DUOX2 PRKD2 MAML3 CYLD NFKB2 DIS3 PIGO NCOR1 FGFR3 ARID1A PRDM1 KMT2B H1-4 SP140 CCND1 RB1 ADGRL3 TDG SAMHD1 LILRA6 UBR5 TENT5C SETD2 ATM MYH3 IRF4 KMT2C DUSP2 EZH2 KRAS EP300 TP53
